Paper: PMC12376625
Source: Rummagene, which extracts columns of genes from supplementary tables. Genes are given as human symbols even where the study used another organism, and not in the table's order.

Column: ADVS-12-e14282-s002.docx-0-SUDHL1
Genes (10): CSTB, CWF19L1, FOSL2, PTPN2, ROCK2, SCAF4, STAT3, TIMM17A, UROS, VPS45

Column: ADVS-12-e14282-s002.docx-0-Karpas299
Genes (10): CCND3, IKZF1, IRF4, JTB, MYB, PTPN1, PTPN2, RORC, STAT3, TRAPPC4

Column: ADVS-12-e14282-s002.docx-0-KIJK
Genes (10): BATF3, IKZF1, MAPKAPK2, PACSIN2, PTPN2, RAB1A, SBNO2, SP110, STAT3, ZNF296

Column: ADVS-12-e14282-s002.docx-0-SUPM2
Genes (10): API5, BATF3, HTRA2, PDSS1, POU3F3, PTPN1, PTPN2, SBNO2, STAT3, SUV39H1

Column: ADVS-12-e14282-s002.docx-0-DEL
Genes (10): BATF3, EGLN3, IRF4, OR2T29, PTPN2, RORC, RUNX2, SBNO2, STAT3, TRIM11

Column: ADVS-12-e14282-s002.docx-3-Name
Genes (6): FOXM1, HIF1A, NRF1, PTPN2, SP1, TFRC
